Paper: PMC12339377 (part 3 of 5)
Source: Rummagene, which extracts columns of genes from supplementary tables. Genes are given as human symbols even where the study used another organism, and not in the table's order.

Column: 41587_2024_2403_MOESM3_ESM.xlsx-TableS6_LPS_screen_GEPs-Unnamed_14
Genes (142): PPP1R15A, TTN, IL1A, DYNLL1, ANGPT2, CD70, CLEC2D, GPR183, PMAIP1, GPSM2, RPS27L, MOB1B, NR4A2, RPS12, EIF5B, ASAH1, PLCG2, TUBB4B, HSPH1, NFAT5, CCL20, LGALS3, ZDBF2, SAMSN1, BTG2, PTK2B, ABCA1, HMGB2, CEP170, JMY, STMN1, CFLAR, TNFAIP3, ZNF26, IRF2BP2, FBXO22, ZFP36L1, CCL4, GADD45B, FTL, PCNX4, PGAP1, EZH2, COBLL1, CCR7, RPL28, SRGN, TP53INP1, ZMAT3, IER3, SLAMF7, NFKBID, SLC38A2, MYH11, PHACTR1, LSR, CCL3, ZBTB10, CRIM1, WEE1, CD40, NUCLEOLIN, SQSTM1, BIRC3, SLC24A1, KYNU, HNRNPAB, KLF6, GPM6A, RBBP8, SIRPA, PIM1, IDI1, TCFL5, FOSL2, IRF4, SERPINB2, CD83, TNF, DUSP2, CDKN1A, IZUMO4, ABCG1, IL2RA, RGS2, FASN, SLC43A2, KLHL6, POLR2L, ALKBH4, NFKBIZ, MGAT4A, SOD2, SNX9, ZNF7, CXCL8, FTH1, ATP1B3, SC5D, MXI1, UBALD2, ICAM1, ZNF331, TCP11L2, NABP1, CD58, JUN, SPTBN1, INSIG1, H2AZ1, MDM2, CCL3L1, REV3L, NFKB1, ZFP36, NOP56, CFL1, TNFAIP2, LY75, LY9, MAFG, GEN1, CIITA, SLC3A2, VIM, NAMPT, ACSL1, CKAP4, CCDC186, HSP90B1, FILIP1L, SGK1, KLF7, CREM, CCL4L2, SERPINB9, NFKBIA, MARCKS, MKNK2, SPIB, CMSS1, SESN3

Column: 41587_2024_2403_MOESM3_ESM.xlsx-TableS6_LPS_screen_GEPs-Unnamed_15
Genes (158): EIF2AK2, EIF3A, GNLY, LEPROTL1, SPATA13, ARHGEF3, TMSB4X, GATA3, SLC5A3, TCF7, GIMAP6, CALM1, PTGER4, TIGIT, GZMH, FYB1, CD8A, SELL, P4HA2, CD3G, CAMK4, THEMIS, GBP3, CD4, TRAT1, TNIK, C1orf21, KLRD1, CST7, RPS18, METRNL, BCL11B, PIK3R1, PPIB, ITGB1, RPL13A, PLCL1, LCP2, ZC3H6, S100A4, S100A10, CXCR3, KLF2, GZMB, GIMAP1, MLLT3, RFLNB, STAT1, GIMAP4, TBC1D4, OPTN, KLRB1, RGS10, GPR171, MGAT4A, S100A11, GZMK, PRF1, TXNIP, MAF, PDE3B, SPN, SLFN5, FASLG, RPL36A, CD247, LCK, RPS2, RORA, LEF1, CD3E, NKG7, INPP4A, CD6, TNFRSF25, RPAP2, NIBAN1, RASGRP1, GIMAP5, SYNE2, ICOS, CD226, ITGAL, RIPOR2, IL7R, PAG1, CD96, CD3D, RUNX2, AQP3, SAMD3, AAK1, PDE4D, IL32, NELL2, GZMA, PHACTR2, RPSA, PLAAT4, AOAH, EEF1A1, TUBB, LUZP1, ANXA1, CANX, ANK3, TGFBR3, TRAF3IP3, RPL10, KLRK1, CD7, IFI44, LAT, APOL6, SYTL3, RNF213, PYHIN1, SH2D1A, RPS12, SAMHD1, SYNE1, AHNAK, GIMAP7, CD2, ITK, SATB1, TNFAIP3, XAF1, IFI16, SYTL2, DUSP16, ARL4C, TXK, ID2, IL2RB, RPL12, CD28, PRDM1, CORO1A, ATP2B4, SLFN12L, FKBP5, PREX1, GPRIN3, PFN1, LDHB, MACF1, CCL5, NAP1L1, FGFBP2, FYN, RPL4, EVL, IQGAP2, NCOR2, SLA, KLRC1, SH2D2A

Column: 41587_2024_2403_MOESM3_ESM.xlsx-TableS6_LPS_screen_GEPs-Unnamed_16
Genes (144): HLA-DRA, IMPDH2, GATAD1, RPSA, TMSB10, RPL28, RGS2, EMC10, ARID5B, PAX5, TRAF3IP3, ID3, RAC2, TP53INP1, RPL36A, LYZ, RPS18, CLEC2D, HLA-DPA1, CXXC5, FTH1, FTL, CELF2, MEF2C, LY86, HLA-DRB1, C12orf57, SESN3, RPS26, RPS8, CALM1, HLA-DMA, ZBTB20, ADAM28, HLTF, POU2F2, LY9, SYNGR2, BTG2, AFF3, CD52, LTB, BCL7A, RPL5, ITGB1, KLF2, NCF1, RPS6, SLC25A6, CEP170, TCL1A, CD74, NPM1, CORO1A, RPLP0, RPL13A, RPS17, TCF4, TMEM154, C2orf68, MIDN, ARHGAP25, TUBA4A, TMEM156, COXFA4, MZT2A, PDE3B, CD24, SMIM14, HLA-DPB1, ZNF791, SET, ENTPD1, HLA-DQB1, RPS16, PFN1, RPL10A, CTSZ, SPTBN1, VPREB3, EEF1A1, SYK, RPL23, ZFP36, RPL37A, TNFRSF13B, SQSTM1, NAP1L1, MSI2, UCP2, PCNX4, METTL8, MARCHF1, RPS2, ALOX5AP, TCP11L2, RPS10, POLD4, NIBAN3, HNRNPA1, CACYBP, P2RX5, ZFP36L1, TMSB4X, RPS27L, RPL6, H2AZ1, RPS24, BCL11A, HLA-DMB, RAB30, ACSM3, ZMAT1, RPL12, CD22, TBC1D9, POU2AF1, LSP1, TXNIP, PALM2AKAP2, RPL4, TLR10, TMT1A, EEF1B2, LBH, H1-10, FAM111B, PPIA, H1-2, CD79B, SC5D, CYSLTR1, YBX1, CCDC88A, RIPOR2, GSTP1, RPS12, PMEPA1, COX6C, ASAH1, RPL10, CFL1, FCMR, H1-3

Column: 41587_2024_2403_MOESM3_ESM.xlsx-TableS6_LPS_screen_GEPs-Unnamed_17
Genes (161): TMCC3, C1QBP, CD1C, VDAC1, HNRNPA1, ATP5MC1, UQCRQ, POLR2H, PAK1IP1, IRAG2, RPS24, HLA-DPA1, PRDX1, RFTN1, PHACTR1, S100A11, HLA-DPB1, CCND1, APRT, CCL22, SRI, HOMER2, LDHA, HLA-DRA, ZFP36L1, CRIP1, PSMB3, CD58, SNRPA1, HSP90AB1, HOPX, HSPE1, ID3, MIF, DHRS3, PPIA, POMP, TNFSF11, NME1, MCOLN2, NICOL1, RAN, EPRS1, PSMD14, TUBB, BASP1, DYNLL1, RPS17, CDCA7, TUBA1A, EGR2, AHNAK, SYNGR2, MTHFD2, LCP1, HLA-DRB1, DBI, NDUFAF2, PSMG1, DUSP4, CPXM1, ENTPD1, RPLP0, PSMA7, HLA-DQA1, CCND2, SQLE, ZBED2, SNRPD1, FOXN3, CD74, ABRACL, CD70, HSP90AA1, TPRG1, NAB2, ATP5MC3, HLA-DQB1, ACTB, SRGN, FCRL5, WDR3, PGK1, RPL22L1, MEF2C, PTPN6, COTL1, COXFA4, CORO1A, YBX1, SCIMP, TEX9, S100A10, SEM1, TMSB4X, PDCD5, ETV2, MGLL, DTD1, BOLA3, TUBA1B, COX6C, RPS2, BCAT1, PLEK, SMS, VASP, MRPS34, MT1F, TXN, BID, ATF5, RPS26, ATOX1, ITPRIPL2, LMO2, EEA1, VIM, HAGHL, TMSB10, GYPC, PRELID1, GAPDH, PSMA6, NME2, SLIRP, PXDC1, IL4I1, ODC1, BZW2, MDFIC, PDIA6, EIF5A, CCDC167, GGCT, CLECL1, HLA-DRB5, CIITA, PKM, KIF26B, BHLHE40, PPA1, PPIB, MZB1, PAG1, C17orf58, FKBP1A, PSMB2, TNFRSF11B, FABP5, ENO1, GALNT1, SHISA8, ANXA2, ACTG1, ZBTB38, HLA-DMA, HSPA8, TNFRSF9, GLT1D1, PPP1R14B

Column: 41587_2024_2403_MOESM3_ESM.xlsx-TableS6_LPS_screen_GEPs-Unnamed_18
Genes (213): ZCRB1, ARID4A, KLRC4, EIF3F, ITGA4, MYL12A, SH3BGRL3, RPS21, RPL9, ODF2L, RPL32, RPS4Y1, HOPX, PPP1R14B, RPSA, RPS10, RPS15, EOMES, RACK1, GIMAP7, CMC1, DSTN, RPS2, RPS3, RPS28, RPLP1, ANXA1, RPL39, RPL7A, NSRP1, EEF1G, RPLP0, RPL26, TPRG1, UQCRH, CST7, RPL18, RPS18, PLEKHO1, RGCC, AHNAK, ZNF791, GZMA, RPL38, SYNM, CD48, HSP90AA1, SET, CD3D, NKG7, RPL36, NCOR2, CD84, CD52, CASP8AP2, CEP290, RPL27A, RPS4X, RPS23, TXNIP, DYNLL1, COX7C, PPDPF, IL7R, RPS29, EEF1A1, SH2D1A, NIBAN1, RPS6, LDHA, RPL8, CD2, KLRD1, RPL22, RPL30, SSR4, RPL15, RPL18A, RPS15A, RPS16, SAMSN1, EEF1B2, ZBTB38, KRCC1, FCMR, CXCR3, H1-4, LY9, RPS27, CD3G, RPL41, RPL13A, TPM3, RPL27, KLRG1, UPF3A, ITM2C, GOLGB1, RPS25, RPAP2, SPN, ZC3H13, POLR2F, RPL6, ZBTB20, GZMH, GAPDH, H4C3, RPL37, RPS27A, RWDD1, ACTG1, ANKRD11, RPS11, FGFBP2, PIK3R1, RPL19, LBH, GZMB, TUBA1B, TMSB4X, FAM107B, ZC3H6, RPL29, TRIP11, UQCRQ, NSA2, RPLP2, RPS9, ZNF683, HCST, RPS13, CD8A, RPL10A, ATP5F1D, CRIP1, PDE3B, THEMIS, ID2, RPL35, RPL4, RPS20, ACTB, ARID5B, LYZ, RPS8, FYB1, PFN1, HMGN2, GNLY, C19orf53, RPL14, MAF, PLAAT4, RPL34, KLF2, RPL3, RPL10, RPL13, RPS19, ATP5MJ, RPL36A, LYAR, HMGB2, TSC22D3, RPL12, GIMAP4, RPL28, MTIF3, IL32, CD3E, TC2N, RPL23A, RPL31, CFL1, MIF, C12orf75, RPL35A, LGALS1, MYBL1, SLAMF1, CCL5, RPL5, RPL37A, TMSB10, H1-10, RPL7, RPL17, RPL21, C12orf57, CD5, PRDM1, S100A4, C9orf78, H1-2, MRPS6, RPL11, POLR3GL, EEF1D, SLC4A7, RPS3A, CD8B, ARRDC3, RPS14, RPS12, UBA52, PPIA, RPS7, CD226, RASGRP1, ROMO1, ATP5MC3, TPT1

Column: 41587_2024_2403_MOESM3_ESM.xlsx-TableS6_LPS_screen_GEPs-Unnamed_19
Genes (111): C12orf75, DHFR, ZNF549, GLI4, BATF, ACTB, AASS, LGALS9, IPCEF1, TOP2A, PALM2AKAP2, APOLD1, MCTP1, TMSB4X, PARVB, CD28, BACC1, MGST2, FXYD2, SELL, IFIT1, H4C3, GAS2L3, GIMAP7, FAM107B, CFL1, LAP3, SAMD9L, BIRC5, ZNF829, URM1, CEP55, ASPM, KSR1, HMGN2, FBXO43, MT2A, HMGB3, GNB4, IRF4, CD3G, PHLDA3, TRIM21, APOL6, IFIT2, LAG3, CDCA5, FGFR1, MTM1, UBE2C, NUCB2, CRIP1, PHACTR2, PFN1, CENPF, RRM2, PECAM1, TIMM23, SMC4, TTK, TNIP3, FYB1, FBLN5, PALLD, YBX3, ORC6, FLYWCH2, CISD1, CDK1, TUBA1B, PLSCR1, ARHGAP11A, BEX3, NUSAP1, RPL39L, BRCA2, DDT, IDE, MT1F, CENPU, GZMK, PCLAF, TMSB10, NCAPH, GPR15, CCNA2, LEF1, SMC2, CAV1, CKS2, HMGB2, MKI67, KCNJ10, CD38, FABP5, XAF1, ZMYND19, ISG20, CCDC191, GBP1, POU2F1, CCNB2, MYB, IFIH1, KNL1, CDCA7, GCFC2, NDUFB9, PTTG1, STMN1, SPTBN1

Column: 41587_2024_2403_MOESM3_ESM.xlsx-TableS6_LPS_screen_GEPs-Unnamed_20
Genes (147): IPCEF1, EEF1A1, TPT1, IFI44, CD38, MAF, PDE4B, CXCL10, NABP1, TRIM22, RASGRP1, CD2, IFIH1, FYB1, TPM3, IFI6, DDX60L, GBP5, CCL4L2, ABCA1, GBP4, ISG20, EIF2AK2, GZMB, ANXA1, ZCCHC2, SCARB2, RPS15A, HSPA8, MT2A, PMAIP1, CD48, GIMAP7, IFIT2, ISG15, OAS2, RPL3, IFI35, RBM43, TMSB10, PTGER4, PPM1K, BHLHE40, PALM2AKAP2, PRDM1, SAMD9, RPS14, HSP90AA1, CCND2, ACO1, HERC5, DTX3L, FRMD4B, ECE1, RSAD2, H1-4, ANXA2R, IL6ST, FASLG, JUN, TNF, PGAP1, GIMAP4, PLSCR1, SAT1, PRF1, NFKBIA, CMPK2, SP110, IFI44L, RPL39, LY6E, EPSTI1, TNFSF10, GBP1, ODF2L, OAS1, POU2AF1, SAMSN1, THEMIS2, IFIT1, LAG3, ZBP1, BIRC3, DNAJA1, UBA52, RPS27A, ACTB, CREM, OAS3, HELZ2, HELB, TMSB4X, STAT1, IFIT3, EIF2S2, TRIM21, GPR155, IL32, CCL5, ABCG1, BACC1, MX1, PDE4D, PARP9, PFN1, SPATS2L, SAMD9L, RBBP6, SOCS1, CFL1, TIGIT, HSH2D, COTL1, XAF1, PARP14, GNLY, DDX60, USP18, THOC7, GPR183, SYTL3, ATP5PO, CASP4, MX2, GNB4, CD69, ACTG1, LAP3, PLAAT4, MYL12A, NT5C3A, APOL6, GZMK, RGS1, VMP1, NIBAN1, PNPT1, RPLP1, TRAFD1, CCR7, CLDND1, OASL, CCL3L1, RIGI, MAP3K8, HERC6

Column: 41587_2024_2403_MOESM3_ESM.xlsx-TableS6_LPS_screen_GEPs-Unnamed_21
Genes (91): HEXIM1, SHPRH, SH2D1B, SYK, USP8, NASP, GPSM2, AKAP5, FCGR3A, RHOBTB3, SFPQ, NCAM1, ABCG1, SYTL3, TCF7, ABLIM1, KLRD1, GALNT2, STX7, TRIM22, ZNF493, GATAD1, ANKRD11, MDM2, NARS1, IL18RAP, LZTFL1, KLRC2, SATB1, PARP14, PLAC8, BHLHE40, COA1, SAT1, CCL4L2, SPEN, PIK3R1, YPEL1, LAT2, MAP3K8, TENM1, CD38, PRF1, AHI1, PIAS2, MIS18BP1, SPN, ITPR1, HSH2D, PCNX4, ZBTB20, RPS29, PDE4D, CD55, DHRS3, IKZF2, GOLGB1, PMAIP1, AHNAK, GNLY, BNC2, HAVCR2, CCL3L1, H2AC6, TYROBP, KLRC1, CCL20, NFKBIA, SPART, RPS6KA5, TXNIP, SLC16A7, ABCA1, BCL2A1, LYZ, ZNF26, NCR1, CLDND1, LCORL, CEP78, ITGA4, SREBF1, ANGPT2, GFOD1, BIRC3, RPAP2, POU2F1, LPP, KLF7, MRE11, PLCG2

Column: 41587_2024_2403_MOESM3_ESM.xlsx-TableS6_LPS_screen_GEPs-Unnamed_22
Genes (38): RPS29, RPL28, RPL13, RPL31, RPS18, RPS20, RPS6, RPL27A, RPS25, TPT1, RPL38, RPL23, RPS12, RPL32, EEF1A1, RPS5, RPS3A, RPS9, RPL37A, RPL9, RPL21, RPS2, RPL13A, RPS17, RPL30, RPS27, RPL11, RPS8, RPLP0, RPL34, RPL18A, RPS13, RPS23, RPL12, RPS28, RPL10, RPLP1, RPLP2

Column: 41587_2024_2403_MOESM3_ESM.xlsx-TableS6_LPS_screen_GEPs-Unnamed_23
Genes (150): SLC38A6, PFN1, NBN, PLAUR, CES1, ASAH1, TNFSF14, IL18, OPTN, CTSL, THBD, IRF8, SDC2, ATOX1, CD109, TDRD3, FMN1, LGALS1, JUN, LAIR1, ST3GAL6, PALM2AKAP2, SLCO4A1, AK4, SLC1A3, CSF1, KLF10, PDSS1, BCAT1, OSBPL8, CCL2, TNIK, LDLR, HIP1, CXCL3, GPNMB, SNX10, MCOLN3, CYP51A1, SDC4, RNF130, FTL, TBC1D9, RAI14, TIMP2, GPCPD1, MMP10, SQSTM1, TNF, KCNE1, NLN, LGMN, SPINK1, MFHAS1, EMP1, ASPH, BRI3, C3AR1, TXN, FNIP2, FCER2, PLD3, CSTB, SGPP2, GDF15, TTC39B, RCAN1, TMEM38B, SLC2A3, BATF3, IL1R1, DGKH, C5AR1, NIPAL4, IFITM10, CD93, SLC5A3, BHLHE40, JAKMIP2, PTGER4, ANXA4, MACC1, SERPINE1, UGCG, TM4SF19, CAPG, DDIT4, HNMT, MITF, CTSD, HIVEP3, CCL3L1, CDC42EP3, FERMT2, LAMP1, CCL18, MRAS, NARS1, TMSB10, VIM, TDP2, CCL7, CHST11, MARCO, IL3RA, ALDH1A1, SERPINB2, SGTB, PLPP3, GM2A, PTGS2, MME, MET, CXCL2, DYRK3, SOWAHC, FCGR2A, CYP1B1, TCEAL9, MS4A4A, CCR1, ITGB3, TRIB3, CD9, GAS7, P2RX7, TXNRD1, CSF2, MRPS6, PHACTR1, RAB7B, DUSP6, PLIN2, TNFAIP6, PXDC1, LACC1, TFRC, NPC2, ABCB5, CXCL1, RDX, LGALS3, SEMA3C, HBEGF, TUBA1C, LIMS1, PLEK, CTSB, SPRED1, IL10

Column: 41587_2024_2403_MOESM3_ESM.xlsx-TableS6_LPS_screen_GEPs-Unnamed_24
Genes (185): PRAM1, CEBPA, JAML, IL13RA1, S100A8, FADS1, FOS, KCTD12, MAP3K2, FGL2, ATP6AP2, LASP1, DOK2, GNAI2, CTNND1, SEMA6B, CCR2, ZNF385A, CALM2, STX7, GPR65, NISCH, CD14, RASAL1, VCAN, LTA4H, TLR1, FGD4, CTSH, CYP1B1, HLA-DMB, RNASE6, ARPC1B, RXRA, EVI2A, CD302, PTGFRN, TLR6, SLC8A1, TUBA1A, YPEL3, TXNIP, LPCAT2, IFNGR1, SKAP2, CKLF, ABCC3, ADK, PNPLA6, IFI30, MNDA, CLEC5A, BRI3BP, SORL1, AOAH, WDFY2, GAPT, ITGA4, FCGR2B, ZFP36L2, ZFP36L1, COTL1, CD33, MPEG1, CD36, CD1D, ABHD2, ARHGAP30, S100A4, SERINC5, KIAA0930, ALDH2, RAB11FIP1, SPINT2, DPYSL2, SAMHD1, GRK3, TLR8, WAS, AKAP9, ITGAM, LRRK2, TUBA1B, SLC16A3, STX6, CAMK1, ZYX, LAT2, RCBTB2, CELF2, CLEC7A, OTULINL, ITGB2, TLR7, HERPUD1, CLEC10A, SH3BGRL3, S100A6, MYO1F, CYSLTR1, IRF2BP2, ZEB2, ITPR2, TRPS1, TYROBP, MARCHF1, CYBB, YWHAH, FPR3, CORO1A, TKT, ZNF652, TMEM170B, DNMT1, FYB1, PTPN6, RAB3D, ARPIN, BMP2K, SORT1, HLA-DMA, ENG, KCNE3, CCDC112, TMT1A, EVI2B, GPRIN3, MACROH2A1, ARL6IP5, APBB1IP, CCPG1, SYK, VAMP8, ABI3, ARHGAP18, CSF1R, PLXNC1, RASSF2, NHSL2, VASH1, TGFBI, LSP1, AGO1, VSIR, MIS18BP1, CD101, ALOX5, FES, PECAM1, CLEC4A, TWF2, CD84, PAK1, ADAM28, LST1, GPCPD1, MYADM, PTPRC, CPED1, CST3, KCNK6, KCNAB2, ARHGDIB, MCEMP1, LPAR6, ANKRD44, IL17RA, LYZ, GPR82, TGFBR2, NFXL1, NAIP, MEF2C, C1orf162, STAB1, FCN1, S100A9, TMEM176B, CIITA, PYCARD, PLXDC2, NCKAP1L, GSN, ACTB, ALOX5AP

Column: 41587_2024_2403_MOESM3_ESM.xlsx-TableS6_LPS_screen_GEPs-Unnamed_25
Genes (156): RPLP0, GLDC, TPD52, BANK1, CLMB, GPR15, EVI2B, HSH2D, TK2, COL18A1, XK, LY9, PSMB9, SSR4, PPM1K, PKHD1L1, PHGDH, BCL2, BHLHE41, CPNE5, SLFN13, TMEM154, DYNLL1, PEBP1, PDCD4, LMTK3, RPSA, PDIA4, TLE3, NUCB2, RAD50, KLF2, RASGRP3, CIMIP2A, PLEKHG7, PIK3CG, PARP1, CCDC50, MAN1A1, MIS18BP1, CLECL1, BCAS1, SSPN, TMT1A, GPR155, PARM1, FGD2, CADPS, NUDT18, ZBP1, MYEF2, AKAP19, FOXD1, H1-3, ZNF37A, FCRL5, IRF1, TEX9, MZB1, RAB30, PRDM1, COL4A4, ITGAL, KIAA0040, TXNDC5, MTIF3, HERPUD1, SEL1L3, CCR10, ITM2C, ZDHHC21, VAMP5, CDCA7L, CD59, PSMA8, AQP3, GNG7, CGN, ZBTB38, TNFRSF13B, H2BC26, ADAM19, SLAMF1, TENT5C, TRANK1, CEP97, BACE2, ODC1, RIPOR2, BCL2L11, CCPG1, H1-10, SCN3A, ATP5IF1, TET1, KCNMA1, TRAF3IP3, PERP, NME2, ITGA4, EPB41, POU2AF1, MEF2C, FKBP11, CYTIP, DENND2C, RPS8, ARID5B, TNFRSF17, CD27, SDF2L1, EAF2, CD79A, RAB37, DERL3, TP53INP1, HSP90B1, BLNK, PLAAT2, TXLNB, MANEA, L1CAM, E2F2, CSGALNACT1, ENTPD1, PRICKLE2, COBLL1, MS4A1, EPRS1, IKZF3, RPL13A, HRK, EID1, IRF4, BLM, CD38, GAPDH, CD52, RPS18, JCHAIN, SLC38A1, TLR7, NT5DC2, ST6GAL1, CD180, SEC11C, TSHZ2, SPTBN1, H2AC6, AKAP9, GALNT3, LDHB, TMEM156, HPGD, CLN6, TCF4

Column: 41587_2024_2403_MOESM3_ESM.xlsx-TableS6_LPS_screen_GEPs-Unnamed_26
Genes (214): SLC38A1, PTGIR, ACTG1, PFN1, PABPC1, NUB1, PIM1, ADAM12, NME2, RASSF2, NDE1, ST3GAL6, ANKRD33B, IGLON5, FSCN1, NSUN7, CD70, ARAP2, RASSF4, MEAK7, ARL4C, TXNRD1, CYTIP, GCSAM, SLCO5A1, CDKN1A, TNFRSF9, ZFP36L1, CD40, CYP7B1, PALLD, ADAM19, PTK2B, SLC9A7, CD86, HOMER2, SEMA7A, BCL9L, TCFL5, HLA-DPA1, HLA-DRB1, CBR3, NR4A3, BCL11A, RCSD1, IRF1, SLC2A1, TMSB4X, CD84, CD74, LSP1, CCL22, HLA-DOB, ALOX15B, ZNF366, CXCR4, HSPD1, MCOLN2, TBC1D13, MBP, DAPP1, GAPDH, CCR4, IDO2, RUNX3, CEP135, ACTB, CELF2, EBI3, TTN, IL4I1, ALPK2, TRAF4, H1-10, AOC1, CALCRL, TXN, TTYH2, CD83, RPL13A, PPM1K, CRLF2, GPR157, RGS1, POGLUT1, GCNT2, DMD, ZBTB38, DUSP5, CRIP1, HLA-DRA, HLA-DMA, DENND3, TNFSF4, CGN, SYNGR2, NABP1, RPLP0, RARRES1, RPSA, COLEC12, BCL2, TBC1D4, TSPAN33, IL13RA1, MREG, CCDC68, KCNQ4, TNFRSF4, PPA1, SQSTM1, P2RY10, SPRED2, EHF, FCER1A, TIAM1, JDP2, KDM2B, NAV1, HOPX, GPR55, ID2, CFP, N4BP2L1, NFKBID, MIA, OGFRL1, CCDC50, PXDC1, PLAAT3, TMEM131L, SLC7A11, MAP3K1, RAB9A, PEBP1, L3MBTL4, IGSF8, TAMALIN, CXCL16, FABP5, TNFSF18, CST7, TMEM120B, SERPINB1, HLA-DQB1, CLEC2D, MYH11, ENHO, NUCKS1, PLAT, CCR7, PSD3, CITED4, DST, HLA-DRB5, RAMP1, TNFRSF18, SLC9A9, RPS18, GSTP1, JAG1, DLL4, HLA-DQA1, BCL2L11, TENM4, HLA-DPB1, CAT, SESN3, BCL2L1, LAD1, GPR171, CRIM1, JAML, BASP1, ZFPM2, DSG2, SINHCAF, TNNT2, CCL1, TFPI, FLT3, IL7R, RPS8, GRK3, ROBO1, CLIC2, LMNB1, BAIAP2, LAMP3, BIRC3, TVP23A, NCCRP1, HLA-DOA, CERS6, NAA25, CLCF1, NET1, IRF4, GSN, FBN1, GNG4, ALDH2, LY75, MARCKSL1, GADD45A, LIMCH1, ZBTB10, APOL1, CIITA, GPR183, CTSH, EYA4, RHOF, P2RY8

Column: 41587_2024_2403_MOESM3_ESM.xlsx-TableS6_LPS_screen_GEPs-Unnamed_27
Genes (175): SERINC5, RASSF2, APLP1, RPL13A, ARRDC4, PTGR1, PRODH2, AK4, HS3ST2, SLC12A7, COL27A1, ASAH1, GNPDA1, RFLNB, IL36RN, GREM1, ATP6V1A, HDIP1, TMEM38B, ARMC9, POLR2A, MRPS6, SPECC1, SCUBE2, PGD, PDGFA, EVI2B, LMNA, SLC23A2, SLC24A1, FABP5, GPM6A, GCLM, PLEKHA6, ANKRD33B, SLC35E3, CYP7A1, SUMO3, TKT, ODC1, CFAP70, LAMP1, ZNF469, SNAPC1, KLF10, NDE1, PSMD5, PLK2, CYP1A1, MARCKSL1, LRTM3, NIPAL4, SCIN, TNFRSF10D, CHMP1B, GLRX, RRAD, SGPP2, SLC25A37, EN2, YBX3, CKAP2L, TNFRSF10B, BCAT1, TP53INP1, ANXA1, SCD, ABI2, TFPI, DGKE, FSTL3, PANO1, CD109, RPLP0, MEIS3, DYRK3, CCDC50, BRI3, RPS8, CDK6, ICAM5, H2AC6, MGST1, MYH11, CAV1, GAPDH, XG, SRXN1, PPP4R4, FSCN1, NXN, GADD45A, NRIP3, SLC7A11, RARRES1, FLRT2, SERPINB10, ATP6V0C, AKR1C1, HMGN2, SREBF1, PABPC1, FASN, ADI1, HAVCR2, DYNLL1, CD40, NACC2, VMO1, CBFA2T3, TDP2, NFKBID, PRNP, ZFP36, CTNNAL1, POLG2, NPC2, RNF130, WNT5A, OGFRL1, GCNA, WNK2, SKAP2, MYO1C, CXCL16, GPRC5C, FLT1, GHSR, PERP, SDC4, NPHS1, ZNF577, SMIM14, ZFP36L1, ABHD5, CLEC2D, CYB5D1, ATP6AP2, EMP2, ZBTB10, PLD3, PHF19, RPS18, PHACTR1, BCL9L, TXNRD1, MDM2, HSP90AB1, IRF8, CDKN1A, CLECL1, C5, CD59, CDC42EP3, PHLDA2, SLC6A8, ZC3HAV1, SLC16A3, VCAN, EFNA1, LGMN, EVI2A, NQO1, REV3L, ASPH, ADGRB1, ZNF844, PMAIP1, TUBA1C, NEDD4L, RHOBTB3, ATP2B2, ALDH1A2, SQSTM1, PLCG2

Column: 41587_2024_2403_MOESM3_ESM.xlsx-TableS6_LPS_screen_GEPs-Unnamed_28
Genes (166): IDO1, IL7R, KCNJ2, PLA2G4A, NR4A3, SERPINB1, ARAP2, IFITM3, LMO2, IGSF6, RASGEF1B, NEURL3, CCL3L1, IFI6, TNFSF13B, SAMD9L, ADM, UGP2, MCOLN2, HERC5, NUB1, CMPK2, SAMHD1, CEBPD, PMAIP1, HLA-DMA, CD274, TIMP1, BTG2, IL6, CCL5, PSME2, FTL, ISG20, PPA1, IRF8, ACOD1, OASL, APOL1, TMSB4X, LY6E, RSAD2, SAMD9, IFI44L, NPC2, HLA-DRA, MT2A, NBN, CCR7, FSD1L, HESX1, PSMB9, CSTA, BLVRA, TENT5A, IFIT2, ACTB, LYZ, HLA-DRB1, CD38, GSTP1, MS4A7, CREM, HLA-DRB5, PIM1, LILRB2, USP18, TYROBP, TNFSF10, IL1RN, SPATS2L, DUSP5, FNIP2, CFB, RAPGEF2, NCF1, DUSP1, KIAA0040, ZC3HAV1, PPM1K, AIF1, RIGI, HSH2D, HES4, CPVL, IRF1, SNX10, CLEC4E, CD80, PRDM1, PLA2G7, PLEK, S100A4, TCF4, CST3, TNIP3, CD74, LAMP3, ATF5, STAT4, IL27, STAT1, EXT1, PRDX1, ZFP36, LGALS1, HLA-DPA1, INSIG1, VIM, GPR183, FCER1G, TNF, PFN1, RIN2, TNFSF9, CD83, SOCS1, LILRB1, GBP5, WARS1, CALM1, RGL1, GBP3, ISG15, N4BP2L1, INHBA, ST8SIA4, IFIT3, KCTD12, TPM4, SH3BGRL3, IFIT1, IFI30, HLA-DQB1, IL4I1, TMSB10, GBP4, ZNRF2, GBP1, LILRA5, CDKN1A, CD40, DNAAF1, APOBEC3G, IL1A, ATF3, CALHM6, LGALS3, CXCL10, PLAUR, APOBEC3A, NT5C3A, DUSP2, CTSZ, APOL3, ACTG1, S100A10, TXN, CXCL11, TLR4, CITED2, CAPG, GK, S100A6, COXFA4L3, CCL4L2

Column: 41587_2024_2403_MOESM3_ESM.xlsx-TableS6_LPS_screen_GEPs-Unnamed_29
Genes (204): FASLG, SMAP2, OPTN, H1-3, TCF7, EID1, TSC22D3, FKBP11, EPRS1, SLFN13, PYHIN1, SPTBN1, SATB1, MAF, GIMAP4, CD52, IKZF2, HOPX, NUCKS1, CST7, GIMAP5, TRAF3IP3, SLC2A3, GZMA, KLRB1, GNG2, LDHB, PRF1, TMEM131L, GIMAP7, SELPLG, GNLY, IL2RB, PPM1K, PASK, ZFP36L2, RPSA, RNF125, CELF2, LBH, TRANK1, SAMD9, TSHZ2, RPS18, RAD50, ANKRD44, PTPRC, NKG7, TNFRSF18, RPS6KA5, ZFP36L1, DNMT1, ABLIM1, ATM, TNFRSF25, APBB1IP, RASGRP1, MGAT4A, CD3D, P2RY10, TIGIT, PARP1, STAT1, TAGAP, ITGA4, PIK3R1, BCL11B, RIPOR2, PRDM1, HSPD1, RPL13A, AKAP9, ICOS, HSPE1, IPCEF1, MKNK2, SLA, SH2D1B, DDI2, CEP78, YPEL3, FGFBP2, KLRK1, FCRL3, CXCR4, ANKRD36C, GPR171, IL2RA, KLF2, CD69, NME2, PEBP1, BATF, DTHD1, SPN, TMSB4X, CLEC2B, CD3G, RPS8, PDCD4, POU2F2, SPOCK2, CYTIP, KIF21A, AQP3, HSP90AB1, PTGER4, SYNE2, CREM, NR4A2, P2RY8, H4C3, NCOR2, PTPN22, SYNE1, CD8A, CD28, RESF1, TMPO, CORO1A, ARL4C, RUNX3, MCTP2, SESN3, ATP5IF1, IRF1, ZEB1, HELB, RGS1, IFI44L, APOBEC3G, KLRC2, GPR155, EPHA4, SELL, ARAP2, PPP2R2B, SAMD9L, CD40LG, RNASEH2B, NUB1, SH2D2A, PLAAT4, MTIF3, HSH2D, PRR5L, PSMB9, RORA, SLFN12L, CCR6, CLEC2D, KLRC1, TC2N, IL7R, ZNF208, CCND2, PPDPF, ETS1, MBP, IL18RAP, DDHD1, ARHGAP30, PTK2B, ODF2L, SLC38A1, NDFIP2, NELL2, LTB, SOCS1, KLRD1, TGFBR2, SAMD3, CD2, GPRIN3, TNRC6B, ITK, LEF1, ABCB1, ARL6IP5, CAMK4, RPAP2, BHLHE40, LY6E, CEP290, RPLP0, CD7, ITGAL, NCKAP1L, IKZF3, SYTL3, KLRF1, ZBP1, PIM1, EPB41, H1-4, BCL2, IL32, FYB1, PABPC1, PDE4D, GZMB, EVL, MYC, GZMK

Column: 41587_2024_2403_MOESM3_ESM.xlsx-TableS6_LPS_screen_GEPs-Unnamed_30
Genes (197): SQSTM1, RGS12, FYB1, PPDPF, GPNMB, CD81, ITPR2, NUCB2, LMNA, TGFBR1, FAM20C, CD300LF, GAS7, ABHD2, SGK1, CYBB, C1orf162, NME2, PFN1, LY86, GLUL, IDH1, ARHGAP18, GRAMD4, GM2A, HSD17B4, SLCO2B1, PTPRC, FCGR3A, ATP6V1A, HS3ST1, FTL, AIF1, GLO1, ID3, TMIGD3, ARHGDIB, KCTD12, SH3BGRL3, CD84, OTOA, CTSC, TSPO, SDC2, FGD6, PLXNC1, MAFB, BRI3, PDIA4, NHSL2, SDF2L1, TDP2, MMP9, ATP6V0C, TGFBI, HAMP, RAB5IF, ANOS1, PRDX1, HAVCR2, FAM78A, ABHD12, MAF, ATP6AP2, LGALS3, GASK1B, LHFPL2, PMP22, AP2S1, ARPC1B, LIMS1, LGALS1, P2RY1, TBC1D2, DOP1B, SLC38A6, SLC30A1, OSBPL1A, TMEM176B, SKAP2, ANXA4, PSME2, LAIR1, TNS3, IER5L, RAB42, CD36, STX7, ASAH1, LAMP1, EEPD1, MERTK, CSF1R, HTRA1, DYNLL1, DNASE2, HMOX1, IFI30, CTSB, ACP2, FUCA1, LIPA, SEC11C, GSTP1, TNFSF13, GLRX, STAT1, SNX18, NICOL1, UCP2, TMEM176A, BMP2K, TIMP2, STAB1, ADI1, CORO1C, BLVRB, C5AR1, ALDH3A2, MRC1, ACTB, LGMN, CALR, LASP1, CSTB, CYP27A1, IDH2, PYCARD, TMEM138, CMKLR1, GAPDH, COTL1, LACC1, IFITM10, ENG, CYP1B1, SGTB, CTSZ, SLAMF8, UBASH3B, TWF2, SLC7A8, MACROH2A1, S100A10, KCTD7, GCHFR, TREM2, RAP2B, GLMP, CTSH, SLC36A1, CTSD, DAB2, ADAP2, S100A6, PLA2G7, SUMO3, TMSB4X, TPM4, DPYSL2, RGL1, VAMP8, NUCKS1, PLIN2, RCBTB2, FPR3, CALM2, ATOX1, CCR1, PDK4, NPL, NPC2, GNAI2, NCEH1, DNMT1, TUBA1B, ACP5, GNPDA1, CAPG, MGAT4A, TYROBP, SLC25A19, OLFML2B, NCKAP1L, CD163, ADORA3, GAL3ST4, MBP, FCER1G, JKAMP, HSP90B1, KIAA0930, RNF130, S100A8, SAMHD1, PGD, TUBA1C

Column: 41587_2024_2403_MOESM3_ESM.xlsx-TableS6_LPS_screen_GEPs-Unnamed_31
Genes (162): RDX, RHOU, TLR2, CD59, SORL1, ZEB2, INHBA, TNFSF8, SLC4A7, ISG20, CRIM1, ADA, CYP1B1, SAMD9, OSBPL8, NRP1, ABCA1, CCL20, SEMA3C, S100A10, VIM, TNFAIP6, VEGFA, CLEC5A, LGALS3, SRXN1, MPZL1, PRDM8, DUSP2, HSPH1, EREG, RAB7B, S100A4, TYROBP, EIF1B, PTX3, PSD3, HSPA1A, STK26, SLC7A11, G0S2, CHML, CXCL5, CYBB, OSM, CXCL1, CDC42EP3, SLC11A1, ACSL4, OLR1, NRIP3, BASP1, TIMP1, TBC1D12, HSPD1, TXNRD1, FSD1L, TSC22D1, SLC39A8, GJB2, KANK1, PHLDA1, CALM1, S100A6, HIVEP3, DUSP1, MAFB, SH3BGRL3, SQSTM1, HSP90B1, DNAAF1, F3, IVNS1ABP, TNIP3, PLAUR, MXD1, IGSF6, ACOD1, PKIG, SGPP2, PTGS2, MDM2, DUSP6, SERPINA1, DDIT4, DYNLL1, FCER1G, RIGI, PIM1, TBC1D9, RIN2, FNIP2, ACTG1, LGALS1, PPIF, MAP3K20, SLC16A6, CXCL3, CCL3L1, STAT4, MS4A7, AK4, ZNRF2, LACC1, CDKN1A, IL1A, TNFRSF9, HYCC1, DUSP5, RAPGEF2, COXFA4L3, PLEK, CYB5D1, SERPINB2, BCAT1, HSP90AB1, OTUD1, GAPDH, CPM, MAP1LC3A, CTSL, CD83, RGCC, PMAIP1, CHST2, NLRP3, THBS1, SLC25A37, GK, IL6, ID2, TPM4, SLC30A4, RESF1, MAP3K7CL, LYZ, MET, TREM1, CSF3, BTG2, CCL4L2, TPST1, OGFRL1, HCAR2, CST3, ZC3HAV1, CLEC4E, CXCL2, PABPC1, SMOX, ARRDC3, INSIG1, ARRDC4, PRDX1, IL1R1, CD300E, EMP1, RASGEF1B, GLIS3, IL7R, ADM, C11orf96

Column: 41587_2024_2403_MOESM3_ESM.xlsx-TableS6_LPS_screen_GEPs-Unnamed_32
Genes (160): ANKRD26, TRAF3IP3, TTN, ICA1L, RBM43, NELL2, TSC22D3, USP36, TRDMT1, TRIM22, NSRP1, CELF2, ZNF891, RPS11, CEP135, RPAP2, AHI1, CXCR4, GLRX, RPS27L, SPTBN1, NRCAM, ZBED11, SLFN5, IPCEF1, BTG2, GYPC, RPS13, RPL41, RPL10, RGS10, SLC16A10, TXK, N4BP2, GIMAP7, ANK3, RHOH, ZEB1, GPSM2, TSHZ2, GCNT4, RPL7, ITGA6, CD8B, SCML1, ITGA4, ZBTB20, NUCB2, ZNF33B, KNOP1, NFIA, IL7R, LRRN3, FTH1, JOSD1, TFDP2, KLRK1, ZNHIT6, RPL13, GPR155, RPS3A, ZNF37A, ZFP36L2, ZC3H13, EMC10, LBH, RPS15A, IKZF3, MT-ND6, ZMAT1, GIMAP4, TRIP11, LEF1, MSI2, CCDC144A, RPS10, RPLP2, BIRC3, FBXO22, MXI1, MTIF3, PLAC8, ZC3H6, CCDC141, PLAAT4, CCR7, GABPB2, RETREG1, IGSF9B, SLC35E3, SC5D, LYZ, FAM217B, RPS18, PABPC1, USP8, RPS6KA5, RPL23A, RPS3, BEX3, IRAG2, PCNX4, H1-3, CEP290, DDB2, TBC1D4, FCMR, RPS20, ABI2, RPL9, SELL, RGCC, IGF1R, PDCD4, PECAM1, RPL37, RPL21, CPLANE1, CD27, TXNIP, ZMYND8, HELB, H1-10, FBLN5, RPS12, RPL37A, MLH3, LTB, RPS15, ACSL6, SESN3, PRKACB, PASK, ZSCAN30, FHIT, RPL27A, ZBTB37, TNIK, USP11, CDKN1B, GATAD1, RPL31, KLF2, TRABD2A, CD8A, TMSB10, CD55, PLAG1, POU2F2, AP3M2, PUS7L, FMN1, SLC25A45, RPS8, CD52, PDK1, TAF1D, ZNF518A, ACTN1, SYTL3

Column: 41587_2024_2403_MOESM3_ESM.xlsx-TableS6_LPS_screen_GEPs-Unnamed_33
Genes (141): GEM, SEC14L2, BIRC3, GADD45B, GABARAPL1, HIF1A, ZBTB10, PIK3R1, USP36, DNAJB9, ELL2, PABPC1, ZFP36L2, SYTL3, DDX21, FAM177A1, MXI1, HMGN2, TSPYL2, CITED2, HIVEP1, SPRY1, GADD45G, HEXIM1, PIM1, IFIT2, PMAIP1, ZEB1, ZNF267, ZFP36, TAGAP, POLR1F, CDKN1B, NUS1, ICOS, DUSP2, DUSP1, NOP58, H3-3B, PDE4D, SEC11C, MYC, JUN, CHRNA9, HERC5, ARRDC3, NFKB1, GPCPD1, MYLIP, PDE4B, YES1, HSPH1, VPS37B, YPEL5, RORA, EZR, JUNB, RYBP, ARID5B, COL1A1, GADD45A, IFIH1, SLC2A3, RP9, TRIP11, CREM, DDIT4, TSC22D3, GPR183, FOS, TXNIP, SC5D, PM20D2, ID2, SESN3, HR, HSPA5, RGS16, HSP90B1, RAB30, F12, H4C3, GABPB1, H1-10, RHOH, DUSP16, FTH1, H1-4, CTLA4, NR4A1, TNFAIP3, NR4A3, BTG2, NR1D1, SQSTM1, DDIT3, ODC1, ARFGEF3, PPP1R15A, ZC3HAV1, NFKBIZ, HERPUD1, NSRP1, NOP56, REL, LSMEM1, PELI1, KLF6, SPTY2D1, HMGB2, CLEC2B, PDCD4, H1-2, TENT5C, JMY, TIPARP, BHLHE40, IER2, SLA, H2AC6, ZC3H12D, IRF1, RPL22L1, NFKBIA, ZSWIM6, SAMSN1, NR4A2, CD69, FOSL2, ETV3, PTGER4, CXCR4, KLF10, GOLGB1, RGS2, JOSD1, TAF1D, IRF4, CD83, ZNF331, CMSS1

Column: 41587_2024_2403_MOESM3_ESM.xlsx-TableS6_LPS_screen_GEPs-Unnamed_34
Genes (236): GSTA4, TRIM58, MAP7, MYCN, NANOG, TFRC, ATP8B4, HBQ1, CAVIN1, NPR3, RAB37, CLIC2, DAPK1, RPS11, KIT, NCF4, ZNF385D, CPED1, KLF1, PSTPIP2, ABO, ST8SIA6, EPGN, DOCK1, CRYGD, BEX1, ADAM28, CYTL1, RPL7, SPN, ITGA4, HMGA2, NREP, CELF2, PLXDC2, ORAI2, EGFL7, PRKAR2B, CRHBP, CNRIP1, CHRM3, PROM1, PKD2, HBD, NFIX, FSTL1, HOXA6, HEMGN, DNMT3B, MEIS1, SGIP1, CALN1, CDK6, GCSAML, TAL1, BEND6, MS4A2, HOXA7, IQGAP2, CD109, CPA3, RNF150, IRAK3, TFPI, HOXA10, MEF2C, SLC27A2, SMIM24, GNA15, C1QTNF4, FLT3, MECOM, ZEB2, IGSF10, PLEK, CBFA2T3, SLC40A1, SLC8A3, SEMA3C, GNAI1, ARSD, GMPR, RAB13, BEND4, RFLNB, SH3RF1, DLC1, SYK, SOX4, GP1BB, HGF, IL18, TESMIN, WDR11, EMID1, MYCT1, PRSS57, FCER1A, HOXA9, ZNF804A, HPGDS, ANGPT1, GAPDH, TIMP3, PRSS23, RHEX, MTURN, KDM5B, CSF2RB, LPCAT2, SERPINB1, MAN1A1, REN, ABCC4, ZMIZ1, SKAP2, PPFIBP1, DAB2, SNCA, DPPA4, TM7SF3, LYL1, GSE1, COL24A1, ZNF667, RPS2, GATA2, CPPED1, PBX1, P2RX1, IGF2BP2, YBX3, DIPK1B, CHD9, PLOD2, MGST1, ACSM3, SEMA7A, DDAH2, GAPT, CDC42BPA, IL33R, HLA-DRA, GFI1B, ALDH1A1, MSI2, ERG, NME2, RPL37A, TYMS, GATA1, GOLIM4, BCL11A, GNAQ, PCDH9, LMO2, MMRN1, STON2, CCDC171, DST, TCF4, PCLAF, GUCY1B1, TESC, RPS8, RPL10A, PYGL, H1-0, BAZ2B, ZNF660, SLC45A3, LMO4, CPXM1, TPSB2, DACH1, CPT1A, BAALC, TPSAB1, GUCY1A1, SEPTIN11, MYB, ETV6, CRISPLD1, CLGN, MCTP2, LIMS1, CCDC88A, PRKACB, ICAM4, PLAGL1, NRIP1, ZBTB16, PRR15, CRACD, RACK1, AIF1, DSCC1, MAFG, DCLK2, TFDP2, HDGFL3, HHEX, ZNF521, HTR1F, CD84, SPINK2, HACD1, ETS2, HDC, PIP5K1B, DYNLT5, TMT1A, MIS18BP1, KHDRBS2, CXXC5, PTMS, MMP2, PTX3, MSRB3, CDCA7, C3orf80, FAM117A, AGPAT5, CHEK1, MEX3B, ENO1, RPL5, RHOBTB3, MLC1, ANKRD33B, QPRT, NFE2, PLSCR4, MED12L, CD34, GLOD5
